Paper: PMC6913149
Gene lists read by software from the paper's tables and supplementary files (Rummagene). Names were converted to human gene symbols, whatever the organism studied; row order is not kept.

Column: supp_mcs.a003715_Supplemental_Table_1.xlsx-16_merge_bam_vcf_hg19_multianno-Gene_refGene; supp_mcs.a003715_Supplemental_Table_1.xlsx-16_merge_bam_vcf_hg19_multianno-Gene_knownGene
Caption: Supplemental Material
Genes (8): INSR, ZFHX3, ARID5A, C20orf96, VAC14, SULT1C2, ZCCHC3, PITRM1

Column: supp_mcs.a003715_Supplemental_Table_1.xlsx-16_merge_bam_vcf_hg19_multianno-Gene_ensGene
Caption: Supplemental Material
Genes (7): ARID5A, ZFHX3, C20orf96, PITRM1, SULT1C2, INSR, VAC14
